Paper: PMC9349121
Source: Rummagene, which extracts columns of genes from supplementary tables. Genes are given as human symbols even where the study used another organism, and not in the table's order.

Column: 12072_2022_10354_MOESM1_ESM.xlsx-Sheet1-The_200_EMT-related_genes
Caption: Supplementary file1 (XLSX 17 KB)
Genes (200): ABI3BP ACTA2 ADAM12 ANPEP APLP1 AREG BASP1 BDNF BGN BMP1 CADM1 CALD1 CALU CAP2 CAPG CCN1 CCN2 CD44 CD59 CDH11 CDH2 CDH6 COL11A1 COL12A1 COL16A1 COL1A1 COL1A2 COL3A1 COL4A1 COL4A2 COL5A1 COL5A2 COL5A3 COL6A2 COL6A3 COL7A1 COL8A2 COLGALT1 COMP COPA CRLF1 CTHRC1 CXCL1 CXCL12 CXCL6 CXCL8 DAB2 DCN DKK1 DPYSL3 DST ECM1 ECM2 EDIL3 EFEMP2 ELN EMP3 ENO2 FAP FAS FBLN1 FBLN2 FBLN5 FBN1 FBN2 FERMT2 FGF2 FLNA FMOD FN1 FOXC2 FSTL1 FSTL3 FUCA1 FZD8 GADD45A GADD45B GAS1 GEM GJA1 GLIPR1 GPC1 GPX7 GREM1 HTRA1 ID2 IGFBP2 IGFBP3 IGFBP4 IL15 IL32 IL6 INHBA ITGA2 ITGA5 ITGAV ITGB1 ITGB3 ITGB5 JUN LAMA1 LAMA2 LAMA3 LAMC1 LAMC2 LGALS1 LOX LOXL1 LOXL2 LRP1 LRRC15 LUM MAGEE1 MATN2 MATN3 MCM7 MEST MFAP5 MGP MMP1 MMP14 MMP2 MMP3 MSX1 MXRA5 MYL9 MYLK NID2 NNMT NOTCH2 NT5E NTM OXTR P3H1 PCOLCE PCOLCE2 PDGFRB PDLIM4 PFN2 PLAUR PLOD1 PLOD2 PLOD3 PMEPA1 PMP22 POSTN PPIB PRRX1 PRSS2 PTHLH PTX3 PVR QSOX1 RGS4 RHOB SAT1 SCG2 SDC1 SDC4 SERPINE1 SERPINE2 SERPINH1 SFRP1 SFRP4 SGCB SGCD SGCG SLC6A8 SLIT2 SLIT3 SNAI2 SNTB1 SPARC SPOCK1 SPP1 TAGLN TFPI2 TGFB1 TGFBI TGFBR3 TGM2 THBS1 THBS2 THY1 TIMP1 TIMP3 TNC TNFAIP3 TNFRSF11B TNFRSF12A TPM1 TPM2 TPM4 VCAM1 VCAN VEGFA VEGFC VIM WIPF1 WNT5A

Column: 12072_2022_10354_MOESM2_ESM.xlsx-drugCor-The_Primer_Sequences_of_EMT-related_Prognostic_Genes
Caption: Supplementary file2 (XLSX 9 KB)
Genes (9): COPA GADD45B GPX7 ITGB5 LOX MATN3 MCM7 MMP1 SPP1
